Gene lists read by software from the paper's tables and supplementary files (Rummagene). Names were converted to human gene symbols, whatever the organism studied; row order is not kept.

Genes (15): RPS19, RPS26, RPS23, RPS17, RPS21, RPS24, RPS25, RPS13, RPS18, PSMD1, RPS20, RPS5, RPS16, RPS15, RPS27
Column: 12863_2014_Article_109.pdf-14-Unnamed_0

Paper: PMC4192337
